Paper: PMC12238561 (part 11 of 17)
Source: Rummagene, which extracts columns of genes from supplementary tables. Genes are given as human symbols even where the study used another organism, and not in the table's order.

Column: 42003_2025_8460_MOESM2_ESM.xlsx-IDs_S21_SFD_C1_8h-Unnamed_5
Genes (1435): AACS, AARS1, AARS2, ABAT, ABCC9, ABCD3, ABCE1, ABCF1, ABHD10, ABHD11, ABHD14B, ABI1, ABLIM1, ACAA1, ACAA2, ACAD9, ACADSB, ACADVL, ACAT1, ACAT2, ACBD3, ACBD5, ACIN1, ACLY, ACO1, ACO2, ACOX1, ACP1, ACSF2, ACSL1, ACSL3, ACSL4, ACSL5, ACSS1, ACSS2, ACTA2, ACTB, ACTN1, ACTN4, ACTR1A, ACTR2, ACTR3, ACY1, ACY3, ADA, ADAM9, ADD1, ADD3, ADGRG7, ADH1A, ADH5, ADI1, ADPRS, ADSS2, AFDN, AFG3L2, AGFG1, AGMAT, AGPS, AGR2, AGR3, AHCY, AHCYL1, AHNAK, AIFM1, AIMP2, AIP, AK1, AK2, AK3, AK4, AKR1A1, AKR1B10, AKR1C1, AKR7A2, AKR7A3, ALB, ALDH18A1, ALDH1A1, ALDH1B1, ALDH2, ALDH3A1, ALDH3A2, ALDH7A1, ALDH9A1, ALDOA, ALDOB, ALDOC, ALYREF, AMY2A, ANKS4B, ANP32A, ANP32B, ANPEP, ANXA1, ANXA10, ANXA11, ANXA13, ANXA2, ANXA3, ANXA4, ANXA5, ANXA7, AP1B1, AP1G1, AP2A1, AP2B1, AP2M1, AP3B1, APEH, APEX1, APMAP, APOA4, APP, APPL2, APRT, ARCN1, ARF1, ARF4, ARF5, ARFGAP2, ARFGAP3, ARFGEF1, ARFIP1, ARHGAP1, ARHGAP18, ARHGDIA, ARHGEF16, ARPC1B, ARPC2, ARPC5, ARRB1, ARSL, ASAP2, ASL, ASPH, ASS1, ATAD3A, ATIC, ATP13A1, ATP1A1, ATP1B1, ATP2A2, ATP5F1A, ATP5F1B, ATP5F1C, ATP5F1D, ATP5MG, ATP5PB, ATP5PD, ATP5PF, ATP5PO, ATP6V1A, ATP6V1B2, ATP6V1E1, ATXN2L, AUH, BAG6, BAIAP2, BANF1, BAX, BCAP31, BCAS1, BCL2L15, BDH1, BID, BIN1, BLVRB, BOLA2B, BPNT1, BRI3BP, BROX, BSG, BTF3, BUB3, BZW1, BZW2, C1orf116, CA2, CACYBP, CAD, CALM1, CALML4, CALR, CALU, CAMK2D, CAND1, CANX, CAP1, CAPG, CAPN1, CAPN2, CAPNS1, CAPRIN1, CAPZA1, CAPZA2, CAPZB, CARM1, CARMIL1, CARS1, CASK, CASP3, CAST, CAT, CBR1, CBX5, CC2D1A, CCAR1, CCDC47, CCDC9, CCT2, CCT3, CCT4, CCT5, CCT6A, CCT7, CCT8, CD2AP, CD47, CD63, CDC37, CDC42, CDC50A, CDC5L, CDH1, CDH17, CDHR2, CDK5RAP3, CDKN2AIP, CDV3, CELA3B, CERS2, CES2, CFL1, CGN, CHCHD4, CHD4, CHGA, CHMP2B, CHMP4B, CIAPIN1, CIB1, CISD2, CKAP4, CKAP5, CKB, CKMT1B, CLCA1, CLIC1, CLINT1, CLIP1, CLTA, CLTB, CLTC, CMBL, CMPK1, CNDP2, CNN2, CNN3, CNOT1, CNOT12, CNOT9, CNP, CNPY2, COA3, COG4, COL17A1, COMT, COPA, COPB1, COPB2, COPG1, COPS2, COPS3, COPS4, COPS5, COQ9, CORO1B, CORO1C, COTL1, COX17, COX4I1, COX5A, COX5B, COX6B1, CPD, CPNE3, CPOX, CPS1, CPT1A, CPT2, CRACD, CRAT, CRK, CRYBG1, CRYBG2, CRYL1, CRYZ, CS, CSDE1, CSE1L, CSTB, CTBP1, CTNNA1, CTNNB1, CTNND1, CTSB, CTSD, CTSZ, CTTN, CUL4B, CYB5A, CYB5B, CYB5R3, CYBRD1, CYCS, CYFIP2, CYP2S1, CYP51A1, DAD1, DARS1, DBI, DBN1, DBNL, DCD, DCPS, DCTD, DCTN1, DCTN2, DCTN3, DCTPP1, DDAH1, DDAH2, DDB1, DDOST, DDX1, DDX17, DDX21, DDX23, DDX39B, DDX3X, DDX5, DECR1, DENND4C, DGKA, DHCR7, DHRS4, DHX15, DHX9, DIABLO, DIAPH1, DKC1, DLAT, DLD, DLST, DMBT1, DNAJA2, DNAJB1, DNAJC3, DNM1L, DNM2, DPM3, DPP3, DPP4, DPYSL2, DRG1, DSC2, DSG2, DSP, DST, DSTN, DYNC1H1, DYNC1I2, DYNC1LI1, ECH1, ECHDC1, ECHS1, ECI1, ECI2, EEA1, EEF1A1, EEF1B2, EEF1D, EEF1G, EEF2, EFHD2, EHD1, EHHADH, EIF2S1, EIF2S2, EIF2S3, EIF3A, EIF3B, EIF3CL, EIF3E, EIF3F, EIF3G, EIF3H, EIF3I, EIF3J, EIF3L, EIF4A1, EIF4A2, EIF4A3, EIF4B, EIF4E, EIF4G1, EIF4G2, EIF4H, EIF5A, EIF5B, EIF6, ELAVL1, ELMOD2, ELOB, EMC1, EML2, EML4, ENO1, ENSA, EPB41L1, EPB41L2, EPB41L3, EPCAM, EPHX1, EPHX2, EPPK1, EPRS1, EPS15, EPS8, EPS8L2, EPS8L3, ERGIC1, ERLIN2, ERO1A, ERP29, ERP44, ESD, ESYT1, ETF1, ETFA, ETFB, ETFDH, ETHE1, EWSR1, EZR, F11R, FABP1, FABP2, FABP5, FADS2, FAM117B, FAM120A, FAM3B, FAM3C, FARSA, FARSB, FASN, FBL, FBP1, FBXO2, FCGBP, FDFT1, FDPS, FDXR, FER1L6, FH, FHL2, FKBP2, FKBP3, FKBP4, FLII, FLNA, FLNB, FSCN1, FUBP1, FUBP3, FUCA2, G3BP1, G6PD, GALC, GALE, GALM, GALNT3, GANAB, GAPDH, GARS1, GART, GATM, GBE1, GCLC, GCN1, GDA, GDI1, GDI2, GFPT1, GGCT, GHITM, GIPC1, GIPC2, GLB1, GLG1, GLO1, GLOD4, GLRX, GLS, GLUD1, GMDS, GMPPA, GMPPB, GMPR2, GNA11, GNA13, GNAI3, GNB1, GOLGA2, GOLGB1, GOLM1, GOT1, GOT2, GPA33, GPD1L, GPD2, GPI, GPX2, GPX4, GRHPR, GRN, GRPEL1, GRSF1, GSN, GSPT1, GSR, GSS, GSTA1, GSTM2, GSTM3, GSTO1, GSTP1, GSTT1, GTF2I, H1-4, H1-5, H2AC17, H2BC12, H3-4, H4C16, HACL2, HADH, HADHA, HADHB, HARS1, HDGF, HDHD5, HDLBP, HEBP1, HEXA, HEXB, HID1, HIP1R, HK2, HKDC1, HLA-A, HLA-C, HMGA1, HMGB1, HMGB2, HMGCL, HMGCS1, HMGCS2, HMGN1, HMOX1, HMOX2, HNRNPA0, HNRNPA1, HNRNPA2B1, HNRNPA3, HNRNPC, HNRNPD, HNRNPF, HNRNPH2, HNRNPH3, HNRNPK, HNRNPL, HNRNPM, HNRNPR, HNRNPU, HNRNPUL1, HNRNPUL2, HP1BP3, HPCAL1, HPGD, HSD17B10, HSD17B11, HSD17B12, HSD17B2, HSD17B4, HSDL2, HSP90AA1, HSP90AB1, HSP90B1, HSPA1A, HSPA4, HSPA5, HSPA8, HSPA9, HSPD1, HSPE1, HSPH1, HUWE1, HYOU1, IARS1, IARS2, IDH1, IDH2, IDH3A, IDH3B, IDI1, IGBP1, IGF2R, IGFBP2, ILF2, ILF3, IMMT, IMPDH2, INF2, INPP4B, IPO4, IPO5, IQGAP1, IQGAP2, IRF2BP2, IRGQ, IST1, ITGA2, ITGA3, ITGA6, ITGB1, ITGB4, ITPA, ITPR3, IVD, JPT1, JUP, KARS1, KCTD8, KHSRP, KIF20B, KIF5B, KLC4, KPNA4, KPNB1, KRT1, KRT18, KRT19, KRT2, KRT20, KRT7, KRT8, KRT9, KTN1, LACTB2, LAD1, LAP3, LARP4B, LARS1, LASP1, LBR, LDHA, LDHB, LETM1, LGALS3, LGALS3BP, LGALS4, LIMA1, LIN7C, LLGL2, LMAN1, LMAN2, LMNA, LMNB1, LMNB2, LMO7, LNPK, LOC102724023, LONP1, LPP, LRBA, LRP1, LRPAP1, LRPPRC, LRRC1, LRRC47, LRRC59, LRRFIP1, LSM7, LSR, LSS, LTA4H, LUC7L2, LUC7L3, LUZP1, LYN, LYPLA2, LYZ, MACROH2A1, MACROH2A2, MAOA, MAOB, MAP2K1, MAP2K2, MAP2K3, MAP4, MAPK3, MAPRE1, MARCKS, MARCKSL1, MARK2, MARS1, MAT2A, MAT2B, MATR3, MAVS, MBOAT7, MCCC1, MCTS1, MCU, MDH1, MDH2, MDK, ME1, ME2, MED12L, MIA3, MIF, MISP, MLEC, MME, MMUT, MOB1B, MOGS, MPST, MRPL12, MRPL37, MRPL38, MRPS18B, MRPS22, MT-CO2, MTAP, MTCH2, MTDH, MTHFD1, MTHFD1L, MTTP, MTX2, MUC13, MUC17, MUC2, MUC5AC, MVD, MVP, MYCBP, MYDGF, MYH14, MYH9, MYL1, MYL12B, MYL6, MYO15B, MYO18A, MYO1A, MYO1C, MYO1D, MYO6, MYO7B, MYOF, NAMPT, NANS, NAP1L4, NAPA, NAPRT, NARS1, NASP, NCBP1, NCEH1, NCKAP1, NCLN, NDRG1, NDUFA10, NDUFA12, NDUFA5, NDUFA7, NDUFB10, NDUFC2, NDUFS1, NDUFS2, NDUFV1, NEU1, NFKB1, NHERF1, NHSL3, NIBAN2, NIPSNAP1, NIT1, NIT2, NME1, NMI, NNT, NOG, NONO, NOP56, NOP58, NPC2, NPEPPS, NPM1, NQO1, NSDHL, NSF, NSFL1C, NSUN2, NUCB1, NUCB2, NUCLEOLIN, NUDC, NUDCD1, NUDT21, NUDT5, NUMA1, NUMB, NUP155, OAT, OCIAD1, OCIAD2, OCLN, OGDH, OLA1, OLFM4, OTC, OTUB1, OXA1L, OXCT1, OXSR1, P4HA1, P4HA2, P4HB, PA2G4, PABPC1, PABPN1, PACSIN2, PAFAH1B1, PAICS, PAK1, PAK2, PAPSS2, PARK7, PARP1, PARP4, PBDC1, PC, PCBP1, PCBP2, PCCA, PCK1, PCK2, PCMT1, PCNA, PCNP, PCYT1A, PDAP1, PDCD10, PDCD4, PDCD6, PDCD6IP, PDHA1, PDHB, PDIA3, PDIA4, PDIA6, PDLIM1, PDLIM2, PDLIM5, PDXDC1, PEBP1, PEPD, PEX11B, PEX14, PFAS, PFKFB2, PFKL, PFKP, PFN1, PGAM1, PGD, PGK1, PGLS, PGM1, PGM2, PGM3, PGRMC1, PGRMC2, PHB1, PHB2, PHGDH, PIGR, PITRM1, PKD1, PKM, PKP2, PKP3, PLBD2, PLCB3, PLEC, PLEKHA1, PLEKHA6, PLIN3, PLOD1, PLOD2, PLOD3, PLS1, PLS3, PLXNB2, PML, PMM2, PMPCB, PNP, PNPO, POF1B, POLR2E, POR, PPA1, PPA2, PPCS, PPFIA2, PPIA, PPIB, PPL, PPM1G, PPP1CA, PPP1R12A, PPP1R2, PPP1R7, PPP2R1A, PPP2R2A, PPP3CA, PPP5C, PRDX1, PRDX2, PRDX3, PRDX4, PRDX5, PRDX6, PREP, PRKAG1, PRKAR2A, PRKCSH, PRKDC, PRMT5, PRPF19, PRPF3, PRPF6, PRPF8, PRPS1, PRR15, PRRC2C, PRXL2A, PSAP, PSAT1, PSMA3, PSMA4, PSMA5, PSMA6, PSMA7, PSMB3, PSMB4, PSMB6, PSMB7, PSMC1, PSMC2, PSMC3, PSMC4, PSMC5, PSMC6, PSMD1, PSMD11, PSMD12, PSMD2, PSMD3, PSMD4, PSMD5, PSMD6, PSME1, PSME2, PSPC1, PTBP1, PTBP3, PTCD3, PTGES2, PTGES3, PTGR1, PTPN12, PTPRF, PTRHD1, PXN, PYCARD, PYCR1, PYCR2, PYGB, QARS1, QDPR, RAB10, RAB11B, RAB1B, RAB27B, RAB2A, RAB3D, RAB5C, RAB6A, RAB7A, RAC1, RACK1, RAD23B, RAD50, RALB, RALY, RAN, RANBP2, RANGAP1, RAP1GDS1, RAP2A, RAPH1, RARS1, RBBP4, RBM14, RBM25, RBM27, RBM4, RBM8A, RBMX, RBP2, RCC1, RCC2, RCN1, RDH11, REEP6, REG4, RETSAT, RHOA, RHPN2, RIDA, RIPK3, RNASET2, RNH1, RNPEP, ROCK2, RPIA, RPL10, RPL10A, RPL11, RPL12, RPL13, RPL13A, RPL14, RPL15, RPL17, RPL18, RPL18A, RPL19, RPL21, RPL22, RPL23, RPL23A, RPL24, RPL26, RPL27, RPL27A, RPL28, RPL29, RPL3, RPL30, RPL31, RPL32, RPL35, RPL35A, RPL36, RPL36A, RPL38, RPL4, RPL5, RPL6, RPL7, RPL7A, RPL8, RPLP0, RPLP2, RPN1, RPN2, RPS10, RPS11, RPS12, RPS13, RPS14, RPS15, RPS15A, RPS16, RPS17, RPS18, RPS19, RPS2, RPS20, RPS21, RPS25, RPS26, RPS27A, RPS27L, RPS28, RPS3, RPS3A, RPS4X, RPS5, RPS6, RPS6KA1, RPS6KA3, RPS7, RPS8, RPS9, RPSA2, RRBP1, RSL1D1, RTCB, RTN4, RTRAF, RUVBL1, RUVBL2, S100A10, S100A11, S100A14, S100A16, S100A4, S100A6, SACK1H, SACM1L, SAE1, SAFB2, SAMM50, SAR1B, SARNP, SARS1, SCARB2, SCCPDH, SCD, SCFD1, SCP2, SCRN1, SDHA, SDHB, SEC13, SEC16A, SEC22B, SEC23A, SEC24C, SEC31A, SEC61A1, SEC61B, SEC62, SEC63, SELENBP1, SEPHS2, SEPTIN11, SEPTIN2, SEPTIN7, SEPTIN9, SERBP1, SERPINB1, SERPINB5, SERPINB6, SERPINH1, SETSIP, SF3A1, SF3A3, SF3B1, SF3B2, SF3B3, SFN, SFPQ, SFXN1, SH3GL1, SH3GLB1, SH3KBP1, SHMT1, SHMT2, SHPK, SHROOM3, SI, SIAE, SKP1, SLC12A2, SLC16A1, SLC16A3, SLC25A13, SLC25A20, SLC25A24, SLC25A3, SLC25A4, SLC25A5, SLC2A1, SLC5A1, SLC67A1, SLC6A8, SLK, SMARCA5, SMC1A, SMC3, SMIM24, SMS, SND1, SNRNP200, SNRNP70, SNRPB, SNRPB2, SNRPD2, SNRPD3, SNU13, SNX1, SNX12, SNX2, SNX6, SON, SORD, SPAG9, SPATS2L, SPCS2, SPINT1, SPR, SPTAN1, SPTBN1, SPTBN5, SPTLC1, SQOR, SRI, SRP14, SRP54, SRP68, SRP72, SRPRB, SRRT, SRSF1, SRSF2, SRSF5, SRSF6, SRSF9, SSB, SSBP1, SSR1, SSRP1, ST13, STARD10, STAT3, STAU1, STIP1, STK24, STMN1, STOM, STOML2, STRAP, STT3B, STX7, STXBP3, SUB1, SUCLA2, SUCLG1, SUCLG2, SUGT1, SULT1A3, SULT1B1, SUPT16H, SWAP70, SYAP1, SYNCRIP, SYNJ2BP, SYTL4, TACSTD2, TAF15, TAGLN2, TALDO1, TAOK3, TAP1, TARDBP, TARS1, TBC1D8B, TBCA, TBL1XR1, TBL2, TCP1, TECR, TES, TF, TFAM, TFF3, TFRC, TGM2, TGOLN2, THOP1, THRAP3, TIMM44, TJP2, TJP3, TKFC, TKT, TLN1, TM9SF2, TM9SF3, TM9SF4, TMED10, TMED2, TMED7, TMED9, TMEM165, TMOD3, TMSB4X, TMT1B, TMX1, TNFAIP2, TNPO1, TOMM22, TOMM70, TOP1, TOR1AIP1, TOR1AIP2, TP53I3, TPD52, TPD52L2, TPI1, TPM1, TPM2, TPM3, TPM4, TPP2, TPR, TPT1, TRA2B, TRAP1, TRIM25, TRIM28, TRIR, TSC22D1, TSFM, TSG101, TSNAX, TSPAN8, TST, TTC38, TTLL12, TUBA1C, TUBA4A, TUBB, TUBB4B, TUFM, TWF1, TWF2, TXN, TXNDC5, TXNL1, U2SURP, UBA1, UBAP2L, UBE2K, UBE2L3, UBE2N, UBE2V2, UBR4, UBXN4, UCHL3, UFL1, UGDH, UGGT1, UGP2, UGT1A10, UGT2B17, UMPS, UPF1, UQCRB, UQCRC1, UQCRC2, UQCRFS1, UQCRH, USH1C, USO1, USP14, USP15, USP5, USP9X, VAC14, VAMP2, VAPA, VAPB, VARS1, VASP, VAT1, VBP1, VCL, VCP, VDAC1, VDAC2, VDAC3, VIL1, VILL, VNN1, VPS26A, VPS28, VPS29, VPS35, VPS37B, VPS4B, VSNL1, VWA5A, WASF2, WASL, WDR1, XPNPEP1, XPO1, XPO7, XRCC5, XRCC6, YARS1, YBX1, YKT6, YLPM1, YWHAB, YWHAE, YWHAH, YWHAQ, YWHAZ, ZFR, ZRANB2, ZYX

Column: 42003_2025_8460_MOESM2_ESM.xlsx-IDs_S22_SFD_C2_8h-Unnamed_5
Genes (1610): AACS, AARS1, AARS2, ABAT, ABCC3, ABCD3, ABCE1, ABHD14B, ABI1, ACAA1, ACAA2, ACAD9, ACADM, ACADS, ACADSB, ACADVL, ACAT1, ACAT2, ACBD3, ACBD5, ACE2, ACIN1, ACLY, ACO1, ACO2, ACOX1, ACSF2, ACSF3, ACSL1, ACSL3, ACSL4, ACSL5, ACSS1, ACSS2, ACTA2, ACTB, ACTN1, ACTN4, ACTR1B, ACTR2, ACTR3, ACY1, ACY3, ADA, ADAM10, ADAM9, ADD1, ADD3, ADGRG7, ADH1C, ADH5, ADK, ADSL, AFDN, AFG3L2, AGFG1, AGMAT, AGPS, AGR2, AGR3, AGRN, AHCY, AHCYL1, AHCYL2, AHNAK, AIFM1, AIMP1, AK1, AK2, AK3, AK4, AKR1A1, AKR1B10, AKR1C3, AKR7A2, AKR7A3, ALAD, ALB, ALDH18A1, ALDH1A1, ALDH1B1, ALDH2, ALDH3A1, ALDH3A2, ALDH6A1, ALDH7A1, ALDH9A1, ALDOA, ALDOB, ALDOC, AMY1B, ANKRD26, ANP32A, ANP32B, ANPEP, ANXA1, ANXA10, ANXA11, ANXA13, ANXA2, ANXA3, ANXA4, ANXA5, ANXA6, ANXA7, AP1B1, AP1G1, AP1M2, AP1S1, AP2A1, AP2A2, AP2B1, AP2M1, AP3B1, AP3D1, APEH, APEX1, APMAP, APOA4, APOL2, APP, APRT, ARCN1, ARF3, ARF4, ARF5, ARFGAP2, ARFGAP3, ARFGEF1, ARFIP1, ARHGAP1, ARHGAP17, ARHGAP18, ARHGDIA, ARHGEF10L, ARHGEF16, ARL6IP5, ARL8B, ARPC2, ARPC4, ARPC5, ARRB1, ARSL, ASB18, ASL, ASPH, ASS1, ATAD3A, ATG16L1, ATIC, ATL3, ATP13A1, ATP1A1, ATP1B1, ATP2A2, ATP5F1A, ATP5F1B, ATP5F1C, ATP5F1D, ATP5PB, ATP5PD, ATP5PF, ATP5PO, ATP6V1A, ATP6V1B2, ATP6V1C1, ATP6V1H, ATXN2L, BAG6, BAIAP2L1, BAX, BCAP31, BCAS1, BCAT2, BCLAF1, BDH1, BID, BKGD, BLVRB, BOLA2B, BPHL, BPNT1, BRI3BP, BROX, BSG, BTF3, BUB3, BZW1, C1QBP, C1orf116, CA2, CA9, CAB39, CACYBP, CAD, CALM1, CALML4, CALR, CAMK2D, CAMSAP3, CAND1, CANX, CAP1, CAPG, CAPN1, CAPN2, CAPN5, CAPNS1, CAPRIN1, CAPZA1, CAPZA2, CAPZB, CARHSP1, CARM1, CARMIL1, CARS1, CASK, CASP1, CASP6, CAST, CAT, CBR1, CC2D1A, CCAR1, CCAR2, CCDC47, CCDC6, CCT2, CCT3, CCT4, CCT5, CCT6A, CCT7, CCT8, CD2AP, CD46, CD47, CD59, CDA, CDC37, CDC42, CDC50A, CDH1, CDH17, CDHR2, CDK13, CDK5RAP3, CDKN2AIP, CDV3, CES2, CFL1, CGN, CHCHD3, CHD4, CHDH, CHGA, CHMP2A, CHMP2B, CHMP4B, CHP1, CIB1, CISD1, CKAP4, CKAP5, CKMT1B, CLCA1, CLDN3, CLIC1, CLINT1, CLMN, CLPX, CLTA, CLTB, CLTC, CMAS, CMBL, CMPK1, CNDP2, CNN2, CNN3, CNOT12, CNP, CNPY2, COASY, COG2, COG5, COL17A1, COLGALT1, COMT, COPA, COPB1, COPB2, COPE, COPG1, COPS3, COPZ1, COQ6, COQ9, CORO1B, CORO1C, COTL1, COX4I1, COX5A, COX5B, COX6B1, COX6C, COXFA4L3, CPNE3, CPOX, CPS1, CPSF6, CPT1A, CPT2, CRACD, CRAT, CRK, CRYBG2, CRYL1, CRYZ, CS, CSDE1, CSE1L, CSNK2A1, CSRP1, CSTB, CSTF2, CSTF3, CTNNA1, CTNNB1, CTNND1, CTPS2, CTSA, CTSB, CTSC, CTSD, CTSH, CTSS, CTSZ, CTTN, CYB5A, CYB5B, CYB5R1, CYB5R3, CYBRD1, CYC1, CYCS, CYFIP1, CYP27A1, CYP2S1, CYP51A1, CYRIB, DAD1, DARS1, DBNL, DCPH1, DCPS, DCTN1, DCTN2, DCTPP1, DDAH1, DDB1, DDC, DDOST, DDX1, DDX17, DDX21, DDX23, DDX39B, DDX3X, DDX46, DDX5, DDX6, DECR1, DEK, DGAT1, DHCR7, DHRS11, DHRS4, DHRS7, DHX15, DHX9, DIABLO, DIAPH1, DKC1, DLAT, DLD, DLG1, DLST, DMBT1, DNAJA2, DNAJB1, DNAJB11, DNAJC3, DNM1L, DNM2, DPM3, DPP3, DPP4, DPP7, DPYSL2, DSG2, DSP, DST, DSTN, DTYMK, DYNC1H1, DYNC1I2, DYNC1LI1, ECH1, ECHS1, ECI1, ECI2, EEA1, EEF1A1, EEF1D, EEF1G, EEF2, EFHD2, EFTUD2, EHD1, EHD4, EHHADH, EIF1AX, EIF1B, EIF2B1, EIF2S1, EIF2S2, EIF2S3, EIF3A, EIF3B, EIF3CL, EIF3D, EIF3E, EIF3F, EIF3H, EIF3I, EIF3L, EIF4A1, EIF4A2, EIF4A3, EIF4B, EIF4E, EIF4G1, EIF4H, EIF5, EIF5A, EIF5B, EIF6, ELAVL1, ELMOD2, ELOB, EMC1, EMC2, EML4, ENO1, ENO2, ENO3, ENSA, EPB41L1, EPB41L2, EPB41L3, EPCAM, EPHX1, EPHX2, EPPK1, EPRS1, EPS15L1, EPS8, EPS8L1, EPS8L2, EPS8L3, ERAP1, ERG28, ERGIC1, ERLIN2, ERMP1, ERO1A, ERP29, ERP44, ESYT1, ESYT2, ETF1, ETFA, ETFB, ETHE1, EWSR1, EXOC2, EXOC4, EXOSC6, EZR, F11R, FABP1, FABP2, FABP5, FADS2, FAF2, FAHD2A, FAM114A1, FAM120A, FAM162A, FAM3B, FAM3C, FAM3D, FAM50A, FARSA, FARSB, FASN, FBL, FBLIM1, FBP1, FCGBP, FDFT1, FDPS, FDX1, FDXR, FEM1C, FER1L6, FH, FHL2, FKBP11, FKBP2, FKBP4, FLII, FLNA, FLNB, FNDC3A, FTSJ3, FUBP1, FUBP3, FUCA1, FUS, FXR1, G3BP1, G3BP2, G6PD, GAK, GALE, GALK1, GALK2, GALM, GALNT7, GANAB, GAPDH, GARS1, GART, GATM, GBE1, GCN1, GDA, GDF15, GDI1, GDI2, GDPD3, GFPT1, GFUS, GGCT, GHITM, GIPC2, GLB1, GLG1, GLO1, GLOD4, GLRX, GLS, GLUD1, GMDS, GMFB, GMPPA, GMPPB, GMPR2, GNA11, GNA13, GNAI3, GNB1, GNB2, GNG12, GNPAT, GNS, GOLGA4, GOLGB1, GOLM1, GORASP2, GOT1, GOT2, GPA33, GPD1L, GPD2, GPHN, GPI, GPRC5A, GPX4, GRN, GRPEL1, GSN, GSPT1, GSR, GSS, GSTA1, GSTK1, GSTM2, GSTM3, GSTO1, GSTP1, GSTT1, GTF2I, H1-0, H1-4, H1-5, H2AC17, H2AZ1, H2BC11, H2BC12, H3C12, H4C16, HADH, HADHA, HADHB, HARS1, HCCS, HDGF, HDHD5, HDLBP, HEBP1, HEBP2, HECTD3, HEXA, HEXB, HIBADH, HIBCH, HID1, HINT1, HINT2, HIP1R, HK2, HKDC1, HLA-A, HLA-C, HLA-DRA, HLA-DRB1, HLA-G, HMGA1, HMGB1, HMGCL, HMGCS1, HMOX1, HNRNPA0, HNRNPA1, HNRNPA2B1, HNRNPA3, HNRNPAB, HNRNPC, HNRNPD, HNRNPDL, HNRNPF, HNRNPH1, HNRNPH2, HNRNPH3, HNRNPK, HNRNPL, HNRNPM, HNRNPR, HNRNPU, HNRNPUL1, HNRNPUL2, HP1BP3, HPCAL1, HPGD, HPRT1, HSD17B10, HSD17B11, HSD17B12, HSD17B2, HSD17B4, HSD17B8, HSDL2, HSP90AA1, HSP90AB1, HSP90B1, HSPA1A, HSPA4, HSPA4L, HSPA5, HSPA8, HSPA9, HSPB1, HSPD1, HSPE1, HSPH1, HTATIP2, HUWE1, HYOU1, IARS1, IARS2, IDE, IDH1, IDH2, IDH3A, IDH3B, IDH3G, IDI1, IFI35, IGF2BP2, IGF2R, IGFBP2, ILF2, ILF3, ILK, IMMT, IMPA1, IMPDH2, INF2, IPO5, IPO7, IQGAP1, IQGAP2, IRF2BP2, IST1, ITGA2, ITGA6, ITGB1, ITGB4, ITLN1, ITPR3, IVD, JPT1, JUP, KARS1, KBTBD3, KDM3B, KGD4, KHK, KHSRP, KIAA1671, KIAA2013, KIF13B, KIF5B, KLC4, KPNB1, KRT1, KRT10, KRT18, KRT19, KRT2, KRT20, KRT6B, KRT7, KRT8, KTN1, L2HGDH, LACTB2, LAD1, LAMP1, LAMTOR2, LAP3, LARS1, LASP1, LBR, LDHA, LDHB, LEMD2, LETM1, LGALS3, LGALS3BP, LGALS4, LGMN, LIMA1, LIN7C, LLGL2, LMAN1, LMAN2, LMNA, LMNB1, LMNB2, LMO7, LOC102724023, LONP1, LPP, LRBA, LRP1, LRPAP1, LRPPRC, LRRC47, LRRC59, LRRFIP1, LSM6, LSM7, LSM8, LSR, LSS, LTA4H, LUC7L, LUZP1, LYPLA2, LYZ, MACF1, MACROH2A1, MAGT1, MAN2A1, MAN2B1, MANF, MAOA, MAOB, MAP2K1, MAP2K2, MAP2K3, MAP4, MAP7, MAPK1, MAPK3, MAPRE1, MARCKS, MARCKSL1, MARK2, MARS1, MAT2A, MAT2B, MATR3, MAVS, MBOAT7, MCCC2, MCU, MDH1, MDH2, MDK, ME1, ME2, MGAM2, MIA2, MIF, MISP, MLEC, MME, MMP24OS, MOGS, MPI, MPST, MRPL1, MRPL11, MRPL37, MRPL38, MRPS18B, MRPS22, MRPS31, MRTO4, MT-CO2, MTAP, MTARC2, MTCH2, MTDH, MTHFD1, MTREX, MTTP, MTX2, MUC1, MUC13, MUC17, MUC2, MUC3A, MVD, MVP, MYCBP, MYDGF, MYH14, MYH9, MYL12B, MYL3, MYL6, MYO15B, MYO18A, MYO1A, MYO1C, MYO1D, MYO1E, MYO6, MYO7B, MYOF, NAA15, NACA, NAE1, NAGK, NAMPT, NAP1L4, NAPA, NAPG, NAPRT, NARS1, NASP, NCKAP1, NCLN, NDRG1, NDUFA10, NDUFA13, NDUFA2, NDUFA6, NDUFA7, NDUFA9, NDUFB10, NDUFS1, NDUFS2, NDUFS3, NDUFS8, NDUFV1, NDUFV2, NFKB1, NHERF1, NIBAN2, NIPSNAP1, NIT2, NME1, NME2, NME3, NNT, NOG, NOMO2, NONO, NOP2, NOP56, NOP58, NPC2, NPEPPS, NPM1, NQO1, NSDHL, NSF, NSFL1C, NSUN2, NT5C3A, NT5DC1, NUBP1, NUCB1, NUCLEOLIN, NUDC, NUDT16, NUDT21, NUDT5, NUMA1, NUMB, NUP155, NUP205, NUP98, OAS1, OAT, OCIAD1, OCIAD2, OCLN, ODAD3, OGDH, OLA1, OLFM4, OPLAH, OSBP, OTC, P4HA1, P4HA2, P4HB, PA2G4, PABPC1, PABPN1, PACSIN2, PAFAH1B1, PAICS, PAIP1, PAK1, PAK2, PAPSS2, PARK7, PARP1, PARP4, PATL1, PAXX, PBDC1, PBLD, PCBP1, PCCA, PCK1, PCK2, PCMT1, PCNA, PCNP, PCYOX1, PDAP1, PDCD4, PDCD5, PDCD6IP, PDHA1, PDHB, PDHX, PDIA3, PDIA4, PDIA5, PDIA6, PDLIM1, PDLIM2, PDLIM5, PDXDC1, PEBP1, PEPD, PEX11B, PFAS, PFDN6, PFKFB2, PFKL, PFKP, PFN1, PFN2, PGAM1, PGD, PGK1, PGLS, PGM1, PGM2, PGM3, PGRMC1, PGRMC2, PHB1, PHB2, PHGDH, PIGR, PIR, PITPNA, PITRM1, PKM, PKP2, PKP3, PLBD1, PLCB3, PLEC, PLEKHA1, PLIN3, PLOD2, PLOD3, PLPBP, PLS1, PLS3, PLXNB2, PML, PMM2, PNLIP, PNN, PNP, PNPO, POF1B, PON2, POR, POTEE, PPA1, PPA2, PPCS, PPIA, PPIB, PPIL1, PPL, PPM1A, PPM1G, PPME1, PPP1CB, PPP1R12A, PPP1R13L, PPP1R2, PPP1R7, PPP2CB, PPP2R1A, PPP2R5E, PPP3CA, PPP4R1, PPP5C, PRDX1, PRDX2, PRDX3, PRDX4, PRDX5, PRDX6, PREP, PRKAR2A, PRKCSH, PRKDC, PRPF19, PRPF3, PRPF6, PRPF8, PRPS1, PRPSAP2, PRR15, PRRC2C, PRXL2A, PRXL2B, PSAP, PSAT1, PSMA1, PSMA2, PSMA3, PSMA4, PSMA5, PSMA6, PSMA7, PSMB1, PSMB3, PSMB4, PSMB6, PSMB7, PSMB8, PSMC1, PSMC2, PSMC3, PSMC4, PSMC5, PSMC6, PSMD1, PSMD10, PSMD11, PSMD13, PSMD14, PSMD2, PSMD3, PSMD4, PSMD5, PSMD6, PSME1, PSME2, PSPC1, PTBP1, PTER, PTGES2, PTGES3, PTGR1, PTPN11, PTPRF, PTRH2, PUF60, PXN, PYCR1, PYGB, QARS1, QDPR, QSOX1, RAB10, RAB11A, RAB14, RAB1B, RAB21, RAB27B, RAB2A, RAB35, RAB3GAP2, RAB5C, RAB6A, RAB7A, RAC1, RACK1, RAD23B, RALA, RALY, RAN, RANBP1, RANBP2, RANGAP1, RAP1A, RAP2B, RAPH1, RARS1, RBBP4, RBBP7, RBM14, RBM25, RBM4, RBM47, RBM8A, RBMX, RBP2, RCC1, RCC2, RCN1, RDH11, REEP6, REG4, RETSAT, RHOA, RHOT2, RHPN2, RIPK3, RMDN1, RNF213, RNH1, RNMT, RNPEP, ROCK2, RPIA, RPL10, RPL10A, RPL11, RPL12, RPL13, RPL13A, RPL14, RPL15, RPL17, RPL18, RPL18A, RPL19, RPL22, RPL23, RPL23A, RPL24, RPL26, RPL27, RPL28, RPL29, RPL3, RPL30, RPL31, RPL32, RPL34, RPL35, RPL36, RPL36A, RPL38, RPL4, RPL5, RPL6, RPL7, RPL7A, RPL8, RPLP0, RPLP2, RPN1, RPN2, RPS10, RPS11, RPS12, RPS13, RPS14, RPS15A, RPS16, RPS17, RPS18, RPS19, RPS2, RPS20, RPS21, RPS23, RPS25, RPS27A, RPS3, RPS3A, RPS4X, RPS5, RPS6, RPS6KA1, RPS8, RPS9, RPSA, RRAS2, RRBP1, RRP12, RSL1D1, RTCA, RTCB, RTN4, RUVBL1, RUVBL2, S100A10, S100A11, S100A14, S100A16, S100A4, S100A6, SACK1H, SACM1L, SAFB, SAMM50, SAR1B, SARNP, SARS1, SART3, SBDS, SCARB2, SCCPDH, SCD, SCFD1, SCIN, SCP2, SCPEP1, SCRIB, SCRN1, SCYL1, SDCBP2, SDHA, SDHB, SEC11A, SEC13, SEC16A, SEC22B, SEC23A, SEC23B, SEC23IP, SEC24A, SEC24C, SEC31A, SEC61A1, SEC61B, SEC62, SELENBP1, SELENOO, SEPTIN11, SEPTIN2, SEPTIN7, SEPTIN8, SEPTIN9, SERBP1, SERPINB1, SERPINB5, SERPINB6, SERPINB9, SERPINC1, SERPINH1, SET, SF1, SF3A1, SF3A3, SF3B1, SF3B2, SF3B3, SFN, SFPQ, SFXN1, SGPL1, SGTA, SH3BGRL, SH3GL1, SH3GLB2, SHMT1, SHMT2, SHPK, SHROOM3, SHTN1, SI, SIAE, SIGIRR, SKP1, SLC12A2, SLC12A7, SLC16A1, SLC16A3, SLC25A10, SLC25A13, SLC25A20, SLC25A24, SLC25A3, SLC25A5, SLC25A6, SLC2A1, SLC3A2, SLC4A4, SLC5A1, SLC67A1, SLC6A8, SLK, SLTM, SMARCA5, SMARCC2, SMC1A, SMC3, SMIM24, SMPDL3B, SND1, SNRNP200, SNRNP70, SNRPB2, SNRPD2, SNRPF, SNU13, SNX1, SNX2, SNX3, SNX5, SNX6, SNX9, SOD1, SON, SORD, SPAG9, SPATS2L, SPINT1, SPR, SPTAN1, SPTBN1, SPTLC1, SPTLC2, SQOR, SRC, SRI, SRP54, SRP68, SRP72, SRP9, SRPRB, SRRM1, SRRT, SRSF1, SRSF2, SRSF3, SRSF6, SRSF7, SRSF9, SSB, SSR4, SSRP1, ST13, STAT3, STAU1, STBD1, STIP1, STK26, STK39, STMN1, STOML2, STRAP, STT3A, STT3B, STX7, STXBP2, SUB1, SUCLA2, SUCLG1, SUCLG2, SUGT1, SULT1A3, SULT1B1, SULT2A1, SUPT16H, SURF4, SVIL, SYAP1, SYNCRIP, SYNGR2, SYNJ2BP, SYPL1, SYTL4, TACC2, TACSTD2, TAF15, TAGLN2, TALDO1, TAOK3, TARDBP, TARS1, TBC1D8B, TBCA, TCEA1, TCOF1, TCP1, TECR, TES, TEX264, TF, TFAM, TFF2, TFF3, TFG, TFRC, TGOLN2, THEM6, THRAP3, THYN1, TIMM44, TIMM8B, TIPRL, TJP1, TJP2, TKFC, TKT, TLN1, TM7SF2, TM9SF2, TM9SF3, TMC5, TMCO1, TMED10, TMED2, TMED9, TMEM214, TMOD3, TMPO, TMT1B, TMX1, TOM1, TOMM70, TOP1, TOR1AIP2, TP53I11, TP53I3, TPD52, TPD52L2, TPI1, TPM1, TPM2, TPM3, TPM4, TPMT, TPP2, TPR, TPT1, TRA2B, TRAM1, TRAP1, TRIM25, TRIM28, TRIR, TRMT10C, TRNT1, TSFM, TSG101, TSN, TSNAX, TST, TTC1, TTC38, TTLL12, TTN, TUBA1B, TUBA4A, TUBB, TUBB4B, TUFM, TUT7, TWF1, TWF2, TXN, TXNDC12, TXNDC5, TXNL1, TXNRD1, U2AF2, UBA1, UBA6, UBE2K, UBE2L3, UBE2N, UBE2V2, UBR4, UBXN1, UCHL3, UCHL5, UFL1, UGDH, UGGT1, UGP2, UGT1A1, UGT2A3, UGT2B17, UMPS, UNC45A, UPF1, UQCRB, UQCRC1, UQCRC2, UQCRFS1, UQCRH, UQCRQ, USO1, USP14, USP15, USP5, USP7, VAMP8, VAPB, VARS1, VASP, VAT1, VCL, VCP, VDAC1, VDAC2, VDAC3, VIL1, VILL, VNN1, VPS13C, VPS26A, VPS29, VPS35, VPS37B, VPS4B, VSNL1, VTA1, VWA5A, WASF2, WASHC2A, WASL, WDR1, WDR11, WIPF2, XPNPEP1, XPO1, XRCC5, XRCC6, YARS1, YBX1, YES1, YIPF3, YKT6, YWHAB, YWHAE, YWHAG, YWHAH, YWHAQ, YWHAZ, ZG16, ZYX, ZZEF1
